Paper: PMC3926823
Gene lists read by software from the paper's tables and supplementary files (Rummagene). Names were converted to human gene symbols, whatever the organism studied; row order is not kept.

Column: oncotarget-04-2237-s001.docx-0-Gene_symbol
Caption: normalized to RPLP0/hARP. All primers and probes used in this study are listed in **Table S1**
Genes (17): CDSN CCND2 VCAN GLI2 LGR5 KRT2 PTCH1 SCEL CHGA KRT17 KLK11 GLI1 ARG1 ALK AZGP1 ADAMTS3 SMO
